Source: Rummagene, which extracts columns of genes from supplementary tables. Genes are given as human symbols even where the study used another organism, and not in the table's order.

Genes (328): FECH, PSMD4, PSMB7, PSMC1, PSMB6, RETREG1, CD8B, SLC41A1, OLFML2B, PLXNC1, APOD, ITGA11, COPE, FOXP4, DGKA, B4GALT5, TUBA4A, KRT10, TANC1, RAB11FIP5, CCDC88C, SPTBN4, ITGB7, ADRM1, PDLIM5, ZNF92, HNRNPA2B1, SNRPA1, MIGA1, PLIN3, RAB27A, ZBTB11, CCSAP, XPC, CLIC4, CHML, AKR1C3, FOXRED2, PLXDC2, SPINDOC, ZNF691, NANP, SIRPB1, C22orf39, HCAR2, MFSD2A, SLAMF7, CTSZ, SLC9A8, LY75, SELENOO, ID2, CALR, THAP12, SPTLC2, PRKCE, NOTCH2NLB, USP5, CXorf38, UBL5, PPP2CA, CASP4, FTL, ZNF260, ERI3, CCT3, CFAP20DC, ALDH5A1, ACTMAP, CLTB, ZNF770, FAAP100, ZBTB24, RCOR1, BCL11A, RGS12, ST6GALNAC2, TMEM258, ALG10B, TOR3A, ODR4, CERT1, CILP2, SHISA2, CD46, P2RX1, SYT7, TBC1D9, ANKFY1, NUDT16, ARHGEF28, ZNF469, IFI6, PLOD1, CBFA2T3, NOTCH2NLA, MYADM, ANKRD29, SERTAD1, TP53INP2, PTGES, STX4, NIPAL4, PSMC2, POMT1, PHTF1, MAGEF1, MAP3K20, MFSD6, COMMD2, NCOA7, FLVCR2, SLC16A5, DNTTIP1, POLR2J, RELL1, VTI1B, HSPH1, FKBP4, CCL2, CD68, BIN2, SAP30L, COASY, DISP1, FUT4, INAFM2, TYROBP, NKAPD1, MPV17, SLC35A3, SDC4, AMD1, ADSS2, TRMU, FCHO2, ELP6, TNFAIP3, ITPKB, SLC25A16, PRKAR1B, SLC27A1, STX7, CXCR3, PGAM4, C1orf162, TSPAN15, NCK2, SLC38A5, C1QC, ADGRE3, NAP1L1, ZNF444, TFPI, PFN1, MYL6B, KATNAL2, PSMD3, PSMD11, SOWAHC, C19orf38, CA11, NTMT1, GCA, ANXA1, COL8A2, EIF4A2, NBN, RARRES1, SORT1, PDLIM7, MBD2, HAGHL, H4C11, PJA1, ANKIB1, P4HA2, ZNF678, MTMR4, C16orf54, LSR, SOD1, JPT1, HS6ST1, TRAPPC1, IDH2, CACUL1, VCP, DNAJB1, R3HDM1, KCNH1, NAPA, ENG, SQOR, CAMKK2, NSFL1C, TFAM, SCN1B, AHSA1, CSGALNACT2, MRPS14, MRGPRF, PAPLN, SLC7A6, PCOLCE2, CAMKK1, SNN, ZNF93, MERTK, LRRC40, RASSF3, DCLK2, NMRK2, ITGAL, PIP5KL1, SLC16A3, SLC7A8, AHCY, SEL1L3, LMNA, P2RX7, NHSL3, PSMA5, SLC25A13, RCBTB2, SH3BP1, SMIM14, GDF15, SPTBN1, DIXDC1, MREG, CAMK1, ANKRD44, PRRT3, IVD, SIGLEC15, CDA, CHD3, MTRF1L, KDM5B, TMEM234, TTC3, BLOC1S1, AP3S2, DPP3, NPC2, FCMR, THRA, SLC30A7, COMMD7, HCAR3, ACOT11, DNAJC7, LNX2, CMTM6, PPTC7, NBEAL2, DNAJA4, MINDY2, RIPK2, CSF3R, CTSS, FILIP1L, ENTHD1, FTH1, CDK18, FADS3, RANBP6, TIFA, FANCE, IL6ST, KLHL42, HTRA1, ACKR3, ETFDH, ZMYND15, GGTA1, RSL1D1, FKBP11, AK4, NFKB2, KIAA0930, DNAJB6, CRYBB1, ACP3, TDRD9, PIAS2, CERS6, PAG1, GPCPD1, CDKN2B, FAM234B, LGALSL, HEATR3, NRROS, POLR2M, HSD17B7, RPL22, SPARC, KCNJ5, TKFC, HERPUD1, MRO, HK1, RGS1, TPST1, PLEKHF2, ABCB10, PTGR1, FUCA2, ATF7IP2, RTN4R, FBXW11, HS2ST1, NT5DC2, NQO1, PSMC3, SLC17A5, CKAP4, SCN4B, JRKL, SMAD3, PSMC5, TBC1D2B, MVD, DYRK2, HMOX1, OCIAD2
Column: MCO2-7-e70939-s001.xlsx-Adult_Effect-ENSEMBL

Genes (333): SNN, NIPAL4, ERI3, GGTA1, CSF3R, AHCY, SOD1, MT-ND1, PRKAR1B, CXorf38, HSPH1, ALDH5A1, C19orf38, ATF7IP2, NMRK2, FKBP4, ENTHD1, TIFA, CERS6, SIGLEC15, MPV17, SLAMF7, KATNAL2, NHSL3, NT5DC2, TFAM, SERTAD1, PPTC7, IL6ST, ANKFY1, C16orf54, SLC38A5, SEL1L3, RANBP6, FOXP4, HTRA1, PSMD3, BLOC1S1, POMT1, TPST1, R3HDM1, SLC41A1, ABCB10, FUT4, RAB27A, ZNF260, KIAA0930, PPP2CA, TDRD9, PSMA5, SDC4, UBL5, GCA, HCAR2, ACTMAP, SLC9A8, MYL6B, PLOD1, SLC27A1, RAB11FIP5, RGS12, CD8B, SLC25A13, ANKRD44, FCHO2, ADSS2, DNAJB6, MINDY2, TRAPPC1, CMTM6, CCL2, CACUL1, SLC35A3, JPT1, NTMT1, IVD, B4GALT5, TSPAN15, COL8A2, MYADM, MAP3K20, AKR1C3, DIXDC1, NUDT16, GPCPD1, RCOR1, RCBTB2, NOTCH2NLB, DNAJB1, SLC7A8, KDM5B, NKAPD1, SIRPB1, ANKRD29, NBEAL2, ANKIB1, PLIN3, XPC, PLXNC1, CD46, ANXA1, CCDC88C, TBC1D2B, DGKA, H4C11, ID2, PDLIM5, TMEM234, TP53INP2, FADS3, CALR, NOTCH2NLA, MAGEF1, EIF4A2, BIN2, MERTK, MTMR4, HAGHL, PJA1, SLC17A5, HERPUD1, CSGALNACT2, SCN1B, SPINDOC, TTC3, LSR, DNTTIP1, ELP6, FECH, PLXDC2, SLC30A7, FTH1, THRA, SMAD3, LNX2, CTSZ, CDK18, TYROBP, STX4, ZNF770, DYRK2, POLR2M, CFAP20DC, TANC1, RARRES1, CHML, PSMC2, PRKCE, NPC2, SLC16A3, MRPS14, OLFML2B, CRYBB1, PIAS2, PAG1, KCNJ5, TRMU, CTSS, CA11, PIP5KL1, RETREG1, MIGA1, APOD, NQO1, GDF15, COMMD7, PHTF1, ETFDH, CDA, HK1, ACKR3, RPL22, FOXRED2, STX7, ODR4, DNAJA4, NFKB2, ENG, FTL, ACP3, MFSD6, HNRNPA2B1, AMD1, COPE, NANP, LGALSL, PTGES, SYT7, TNFAIP3, ZNF469, CCT3, ZBTB11, SLC7A6, MBD2, P4HA2, SQOR, CILP2, LRRC40, TUBA4A, CDKN2B, FUCA2, FAAP100, ITGB7, PGAM4, ADRM1, MT-ND3, KRT10, HCAR3, TFPI, RSL1D1, RGS1, CBFA2T3, ST6GALNAC2, BCL11A, THAP12, LMNA, SAP30L, FANCE, PCOLCE2, MT-CYB, SPTBN1, NBN, NCOA7, TBC1D9, ZNF444, PDLIM7, P2RX1, MFSD2A, JRKL, NRROS, FKBP11, MTRF1L, P2RX7, HEATR3, RELL1, CD68, LY75, FLVCR2, COMMD2, ZMYND15, CASP4, PSMC5, SNRPA1, PSMB6, MT-ATP6, ADGRE3, PSMD4, SPARC, PSMC3, COASY, SLC25A16, TKFC, AHSA1, OCIAD2, PTGR1, CCSAP, NSFL1C, RTN4R, CKAP4, ITPKB, ACOT11, DPP3, PRRT3, IFI6, RIPK2, RASSF3, NAPA, HSD17B7, MVD, NCK2, SLC16A5, DNAJC7, MREG, TOR3A, FILIP1L, INAFM2, PFN1, SPTBN4, POLR2J, HS6ST1, USP5, CLTB, CAMKK2, AK4, ITGAL, SORT1, KCNH1, AP3S2, ARHGEF28, KLHL42, VCP, HS2ST1, FBXW11, ZBTB24, PLEKHF2, ZNF691, PSMD11, SELENOO, CERT1, PSMC1, SOWAHC, CAMK1, SPTLC2, MT-ND2, FAM234B, VTI1B, SCN4B, CHD3, C1QC, PSMB7, MRGPRF, ZNF93, C1orf162, CXCR3, ZNF92, TMEM258, ITGA11, FCMR, ALG10B, HMOX1, ZNF678, C22orf39, SH3BP1, PAPLN, DCLK2, CLIC4, CAMKK1, IDH2, DISP1, MRO, NAP1L1, SMIM14, SHISA2
Column: MCO2-7-e70939-s001.xlsx-Adult_Effect-SYMBOL

Genes (72): HOXB4, PLAG1, GNG7, GBP1, SLC1A3, SNED1, DDIT4L, GNGT2, TSPYL5, CA11, IGF2BP1, RPS6KL1, KIAA1958, MICU1, ZBTB7C, ANO5, NEFH, RGS1, DDO, FMNL2, KYNU, NANOS1, PYGO1, SNCAIP, PDE6B, CLIC2, CTSK, KAZN, UBASH3B, GOLM1, PACSIN2, SUSD1, SASH1, ECHDC2, MMD, APBB1IP, KIF21A, ME3, PTPRO, PNRC2, CARD16, ITGAD, ANGPTL2, PEA15, FARP1, VPS8, PLAGL2, L3MBTL4, LRATD2, UACA, SH3PXD2B, EIF4E3, PURA, DSC2, RETN, CYP4X1, PNPLA3, MVP, NOL4L, STX2, RBBP8, MBNL3, KLF9, TMEM52B, ESR1, HPGD, ARHGAP25, DPYSL2, SLA, CASP4, IGF2BP3, ABI3
Column: MCO2-7-e70939-s001.xlsx-Gluc_AdTe-ENSEMBL; MCO2-7-e70939-s001.xlsx-Gluc_AdTe-SYMBOL

Genes (594): ST3GAL4, SLC6A7, RPS6KA4, ARAP1, EPHX4, KDM5D, UBTD2, GPR34, PRKAA1, NUP85, TIAM2, DENND2D, FABP4, CTSK, TNS1, PACSIN2, USP9Y, MVP, SLC27A2, DIP2C, RCL1, CCT3, RNLS, ZFX, EFL1, CADM1, SAMD4A, MTIF3, ATP2A3, ABCA2, GPRIN3, LFNG, NMT2, CAMK1D, SYTL4, ESR1, CTSS, FZD1, HELLS, MBP, NACC2, CHAC2, RNPEPL1, DDX3Y, UBB, NR1H2, PAG1, UFSP1, TSPAN17, TECPR2, HAVCR2, MMD, TNFRSF1B, RAD54L, CYB5A, ECD, MID2, ODAD3, RGL3, SHKBP1, SLC35F6, RRAS2, PITPNM2, SEC24D, N4BP2L1, GPD1, FYB1, FABP5, B3GALT6, CAMKK1, FH, ETFDH, PDLIM4, MCM4, SLA, METTL17, YPEL3, BACE1, ABI3, COX17, WDR91, ANGPTL2, PPARG, HPGD, MAGEF1, RPS4Y1, ALDH3B1, KIF21A, CSNK2A2, TLCD4, IGSF8, PEA15, KPNA2, FRMD6, KNTC1, CD99L2, HDAC11, PKP4, POFUT1, SNN, PLTP, RPRD1B, PLEKHA1, COBLL1, SELPLG, SCRN1, OAF, RBCK1, MGST2, SMCO4, BPNT1, SMOX, PLD1, TP53I3, DNAJB11, PTPRO, CLIC2, MPDZ, COL8A2, JPT1, CHMP1A, CYTH4, PLEC, IL17D, CCDC88C, PIGH, S100A16, GLI3, TBC1D17, IGIP, CASZ1, PKD2, ITGB8, PLAGL2, TOM1L2, PI4K2B, ARG2, SMIM13, HAGHL, PSRC1, ATP10A, FMNL1, TSPAN6, UTY, ZMAT2, FASTKD1, IRS2, UACA, RASGRP3, HDHD5, ANXA4, SOD2, F2RL1, PRMT5, HVCN1, PPP1CC, SAXO6, TNFSF12, PDE6B, CXCL16, FAM151B, ECHDC2, ANO5, ZFY, TSPYL5, PPIC, RTN4R, PPIB, PPM1L, UNC13B, IDS, ARRB2, ATF7, MICU1, SHANK1, BRMS1L, PNKP, ALDH6A1, CYP4X1, LIMA1, NOL4L, MOB3A, KCNK5, IL22RA2, WDR62, GBP1, AKIRIN1, DEDD2, MACO1, IGF2BP3, HSD11B1L, GREB1, PDGFA, RALA, MAGED1, CNNM4, DNAJC9, HENMT1, AOC3, FAM110A, CEP85, ADAMTS15, KIF14, ARL10, SLC29A2, KYNU, TTC39A, KATNAL2, MME, ACVR1, TPD52L1, CAMK2D, LAMC1, PSMA6, CAVIN2, MCM7, AGTRAP, GNGT2, CACUL1, ATG2A, HOXB4, NCF2, PGBD1, CAMKK2, PDE6G, GRK4, STARD3, CENPO, RHOBTB3, TRAF3, UBASH3B, WFIKKN2, IL1A, SLC25A4, LARS2, FANCI, RASA4, S100P, NFATC3, ORC6, GAS2L1, PGAM4, KDM5B, WEE1, CEBPA, DVL3, TICAM1, CADM4, THOC3, TMEM144, TLCD3A, EPHB1, DISP1, FAAP100, STX2, SMC1A, ADPGK, ARHGAP31, SLC25A43, TMEM106C, CH25H, WDTC1, KIAA0040, RGS3, NEFH, LRATD2, FNDC5, MCM3, API5, LAPTM4A, KIAA0930, SCMH1, FOXM1, DERA, ALDH3A2, PSME4, CLIC6, TAGLN2, DAAM2, KLF17, HSD11B1, MBNL3, SNED1, FRMD4B, TTC33, ACSF3, TNFRSF10C, ABCA3, HUS1, EIF4E3, CHST10, TCN2, PRXL2C, KIF23, LAPTM4B, RAP1GAP, CHSY3, PDE1B, SFXN1, TFEB, SIAH2, CDKN2B, SLC66A3, MYCL, CASD1, DDIT4L, PTPN7, FERMT3, MEGF6, TRIM8, XPC, PPP2R1B, CDK2, TRA2A, PPM1F, FBXW5, MAP1LC3A, CTPS1, SPTBN4, AMOTL1, ST6GALNAC2, CDC25A, FAH, DCXR, CASP4, NANOS1, TIPE1, TMEM250, KDM6B, NFIC, S1PR2, RHBDF2, SLC1A3, SLC66A2, ICA1L, TRIM47, DZIP3, SNCAIP, SLC27A1, CENPV, PNPLA3, PINK1, XPNPEP1, ECI1, GPR153, BCL11A, ZNF630, FLNA, AHI1, LSR, OSBPL5, CHMP3, RNF130, ZNF469, CDA, PPP1R17, ISCU, MYO6, HERPUD1, LANCL3, DDO, RBM11, TEF, SIRPA, TEX10, TFDP1, JUND, DNAJA4, DYNLT3, PAPLN, MORF4L2, COL6A1, LDHD, NOMO2, COA4, RPS6KL1, RANBP9, PNRC2, RHBDF1, PURA, UBE2Z, PRKN, APBB1IP, CTSL, AOPEP, FAAP20, CSRP1, TOR3A, LHPP, SENP2, SPATS2, SYT7, RGS20, PHLDA1, PAICS, OLFML2B, FOXJ2, NFKB2, SMARCA1, THUMPD2, EMP3, CBFA2T3, DPYSL2, FOXN3, IL1R1, MTUS1, SUSD6, ZBTB42, FAM20A, OAS1, P2RX7, POGLUT3, LRG1, L3MBTL4, C22orf39, ZNF827, LAMB1, SLAMF7, SKA2, PARVA, TNFRSF11A, ADCY6, GOLM1, THNSL2, AKAP5, FMC1, C16orf54, NAV2, TRADD, RPL22L1, SAP30L, CEP70, ALDH18A1, PITPNC1, NFIX, MCM2, MCCC1, ZBTB38, SOX13, ABCG2, CMYA5, DSC2, AKAP6, MRPS35, AGRN, FAM89A, CDC7, NIPSNAP2, TRPM4, STARD7, ADD3, ARHGAP29, ABCC10, DECR1, MSR1, AMFR, FMNL2, LRP10, ZDHHC9, RGS12, PCIF1, DYSF, ZMYND15, FARP1, H3-3B, PLXND1, NOPCHAP1, BCL7A, S100A13, SSBP4, SNRNP25, IGF2BP1, PLAG1, CCNH, TMED3, MAST4, IRF2, MSL2, TAF2, TMEM164, SLC8A1, ZBTB7B, SYNE1, PROCR, WWP2, HTRA1, FNBP1L, SLC48A1, EMP1, ZFYVE28, RBIS, SUSD1, ENTHD1, KIAA1958, JTB, ADCY9, SDS, PHTF1, HDAC2, ITGB1, SASH1, MAP3K21, PRR12, SRPX2, ACVRL1, RFC4, NR1D1, GLRX3, CHCHD7, STAT5B, SARM1, VTI1B, GALK2, PTPN22, PLXNB2, SLC9B2, TNIK, ARHGAP45, ASRGL1, PIAS2, BCL6, STK39, ITPR2, PPIL1, INTS10, UNC93B1, SPPL3, DYRK1A, CLVS1, SLC7A11, PIGG, SPTLC2, SLC6A6, C11orf68, HSPA14, UQCC1, IMPA2, ABTB1, TP53BP1, CPNE2, CTDSP2, LITAF, RNF24, ZNF385A, ATP6V0A1, RASA4B, TLR1, ILF2, CDC42SE2, PTPRB, SGK3, YPEL2, ATP8B4, ASCL2, ANGPTL6, TFDP2, DNA2, EIF1AY, UBE2T, MRPS33, SPDL1, INTS1, ERI2, PSEN1, ZNF462, CA11, HADH, ICA1, STRBP, PIK3IP1, TMEM44, IFT74, HNRNPA0, KCNC4, SUN2, EZH2, ZNF415, THRA, RAB10, SANBR, DYRK2, UBA6, KAZN, NDUFAF2, FHL1, RASSF3, NFU1, TFR2, CASP7, NPAS2, SLC7A6, GALE, HSD3B7, NFAM1
Column: MCO2-7-e70939-s001.xlsx-Gluc_AdPre-ENSEMBL

Genes (596): TRA2A, RASSF3, CACUL1, ACVRL1, KIAA0040, SMOX, AKIRIN1, KYNU, DNAJB11, MYCL, SCMH1, WDR62, SYT7, DDIT4L, HOXB4, FZD1, SANBR, SAP30L, SYTL4, TMEM164, FLNA, INTS10, ATP8B4, ZFYVE28, WWP2, RNPEPL1, DYSF, KNTC1, PTPN7, HELLS, GPR153, ITGB1, SLC25A4, NUP85, SLC1A3, ZFY, DEDD2, ADPGK, KDM5D, IL1R1, HNRNPA0, PROCR, TLCD4, TAGLN2, HSPA14, COBLL1, TRADD, RPS4Y1, CADM1, FAAP20, VTI1B, ANXA4, PPM1F, TFR2, MRPS35, RHBDF2, ATG2A, CLVS1, TIAM2, MAST4, PINK1, STAT5B, NDUFAF2, PDE6G, SLC66A2, PDLIM4, SPPL3, TEF, DECR1, ST3GAL4, KPNA2, FOXM1, KIF21A, OSBPL5, NOPCHAP1, PITPNM2, PRKN, CASZ1, AKAP5, PRXL2C, TNIK, RAP1GAP, ZNF415, LFNG, UFSP1, SUSD6, IGF2BP1, KIAA0930, SLC8A1, LITAF, CAMK2D, TNS1, KDM5B, SARM1, MCM2, SLC7A11, DPYSL2, MYO6, SHKBP1, SELPLG, SUSD1, WFIKKN2, TMED3, UACA, EMP3, EPHX4, DNAJA4, PCIF1, FAH, PPP2R1B, NEFH, SPATS2, YPEL3, CAMKK1, RHBDF1, RBM11, CSRP1, DAAM2, RPS6KA4, TOM1L2, STX2, DISP1, FAM110A, BPNT1, TRAF3, CCDC88C, CBFA2T3, PGBD1, IRF2, LAMC1, EIF1AY, MAGEF1, FAAP100, ZBTB42, SLA, TFEB, RASA4B, MORF4L2, CLIC6, WEE1, TNFSF12, FABP4, HDAC11, MCM7, PLTP, GOLM1, CAMKK2, ALDH3A2, THOC3, SLC25A43, HDHD5, INTS1, CPNE2, ADD3, CDK2, LRP10, LAMB1, TPD52L1, CTSL, UBTD2, CDA, ADAMTS15, ESR1, SGK3, CASP4, ABCA3, PIAS2, NFATC3, IDS, SLC27A1, ANGPTL6, TP53I3, CYP4X1, MBNL3, FYB1, OAS1, PTPRB, RANBP9, ABCC10, ZNF827, ARL10, FRMD6, HSD3B7, ABCA2, CEBPA, CEP70, DYRK1A, IGF2BP3, SAXO6, MAP3K21, CHAC2, RCL1, THRA, MCCC1, MOB3A, TAF2, FH, IL17D, YPEL2, RRAS2, ADCY9, GLI3, SCRN1, XPNPEP1, HENMT1, AGRN, PNKP, PAG1, CYTH4, HDAC2, AMOTL1, ENTHD1, MTUS1, DCXR, ECHDC2, ACVR1, BCL6, TNFRSF11A, PRKAA1, PHLDA1, CMYA5, GBP1, CTSK, EIF4E3, GPRIN3, KDM6B, EFL1, CLIC2, NFU1, ARHGAP29, KLF17, SUN2, ADCY6, PLXND1, CXCL16, PHTF1, CH25H, NPAS2, SOX13, ZFX, COL6A1, JTB, LAPTM4B, CAMK1D, KIF23, IGSF8, SLC6A6, FHL1, BCL7A, CHST10, RTN4R, ICA1L, MSR1, TNFRSF1B, POFUT1, DYRK2, ZNF385A, RALA, PLAG1, SLC66A3, CCNH, PARVA, FNBP1L, ATF7, PLEKHA1, PKD2, ZNF462, TMEM144, ZMYND15, FERMT3, FMNL1, PKP4, CADM4, MCM3, MAP1LC3A, KIAA1958, SLC27A2, ASCL2, RASA4, CDC42SE2, BACE1, SPTBN4, CNNM4, THNSL2, WDR91, NOMO2, PEA15, SMCO4, ARHGAP45, CHSY3, FOXJ2, PITPNC1, BRMS1L, LAPTM4A, ITPR2, DYNLT3, GPD1, GRK4, TECPR2, PRR12, ILF2, KAZN, SFXN1, API5, OLFML2B, PLXNB2, SHANK1, IFT74, FRMD4B, TFDP2, PAICS, TLCD3A, TBC1D17, RGS12, WDTC1, DENND2D, FAM20A, KATNAL2, AOC3, SLC7A6, HSD11B1, C22orf39, RGS3, TCN2, IRS2, STRBP, GREB1, PPM1L, CYB5A, FAM151B, SDS, ATP6V0A1, PSME4, PPIL1, ARG2, SKA2, MVP, PSRC1, THUMPD2, GALE, FMNL2, CD99L2, ANGPTL2, HUS1, ACSF3, SNCAIP, PPP1R17, ZBTB38, SNED1, HADH, ZDHHC9, JUND, ALDH18A1, TOR3A, ANO5, PRMT5, IMPA2, TNFAIP8L2-SCNM1, LDHD, SIAH2, ABI3, ABCG2, F2RL1, MACO1, ATP10A, RPL22L1, ZMAT2, CTDSP2, MID2, IL1A, CDC7, HAGHL, NFIX, HTRA1, ALDH3B1, PPARG, PIGG, CENPV, FAM89A, STK39, AKAP6, C11orf68, FOXN3, NR1H2, SPDL1, NIPSNAP2, METTL17, UBB, P2RX7, AHI1, TRIM47, MME, ASRGL1, MMD, RPRD1B, KIF14, SLC9B2, SSBP4, PNRC2, ATP2A3, LARS2, IL22RA2, PDGFA, SMC1A, ABTB1, NMT2, UNC13B, NFKB2, TSPAN17, TNFRSF10C, PAPLN, S1PR2, RGL3, PDE1B, MCM4, MBP, GLRX3, SLC29A2, UBA6, SENP2, RBCK1, KCNK5, ETFDH, DVL3, CCT3, FMC1, PSMA6, CHMP1A, H3-3B, MGST2, SLC48A1, UBE2Z, PPP1CC, PIK3IP1, L3MBTL4, FARP1, MAGED1, TRIM8, DSC2, GALK2, RNLS, FANCI, TRPM4, RNF130, NOL4L, N4BP2L1, EPHB1, LRG1, TTC33, DZIP3, ZNF630, UNC93B1, CEP85, SIRPA, RFC4, NAV2, PDE6B, MSL2, CTSS, ERI2, FBXW5, UQCC1, AOPEP, IGIP, S100A16, SRPX2, COA4, BCL11A, SMIM13, STARD3, PLAGL2, ISCU, AMFR, ARRB2, NANOS1, SMARCA1, NR1D1, AGTRAP, FNDC5, RBIS, PPIB, NFAM1, MPDZ, CDKN2B, JPT1, ICA1, MICU1, PPIC, DDX3Y, RNF24, CASD1, PNPLA3, TIPE1, PLD1, B3GALT6, HVCN1, MTIF3, PTPRO, DNAJC9, CENPO, GAS2L1, TSPYL5, NFIC, RASGRP3, MEGF6, STARD7, ST6GALNAC2, TFDP1, RPS6KL1, SPTLC2, DDO, ECI1, PURA, FASTKD1, EZH2, S100P, SEC24D, PACSIN2, NCF2, HERPUD1, NACC2, TP53BP1, EMP1, ZBTB7B, KCNC4, SLAMF7, LIMA1, GNGT2, SCNM1, CSNK2A2, ALDH6A1, ARAP1, PTPN22, CTPS1, SNRNP25, GPR34, PGAM4, RHOBTB3, ODAD3, POGLUT3, C16orf54, HSD11B1L, CHCHD7, ITGB8, USP9Y, LRATD2, PLEC, PIGH, TMEM250, LSR, CDC25A, UTY, TICAM1, CHMP3, DIP2C, ORC6, SYNE1, HAVCR2, UBASH3B, XPC, SNN, CASP7, SASH1, OAF, MRPS33, CAVIN2, ZNF469, SLC35F6, PSEN1, TMEM106C, ECD, DNA2, UBE2T, TMEM44, APBB1IP, RAD54L, SLC6A7, PI4K2B, CA11, SOD2, TEX10, TSPAN6, FABP5, SAMD4A, HPGD, S100A13, ARHGAP31, RGS20, LHPP, LANCL3, COL8A2, RAB10, DERA, TLR1, TTC39A, COX17
Column: MCO2-7-e70939-s001.xlsx-Gluc_AdPre-SYMBOL

Genes (50): ITGA7, RETN, IGF2BP1, PLAG1, RGS1, NCS1, IGF2BP3, MGST1, TAGLN2, KAZN, CTSK, FARP1, CARD16, PNPLA2, DDIT4L, GOLM1, PNPLA3, ECHDC2, KLF9, PACSIN2, SUSD1, ARID3A, L3MBTL4, CYP4X1, RBBP8, CLIC2, SLA, DDO, TSHZ1, PNRC2, MVP, KIF21A, DENND2B, NEFH, ABI3, MILR1, DSC2, GNGT2, HTRA1, KYNU, SNCAIP, IFNGR1, AKR1C3, UACA, HPGD, ANO5, LRATD2, LMNA, SASH1, EIF4E3
Column: MCO2-7-e70939-s001.xlsx-MOCK_AdTe-ENSEMBL; MCO2-7-e70939-s001.xlsx-MOCK_AdTe-SYMBOL

Genes (225): HTRA1, FZD1, KIAA0930, EIF4E3, HSF5, ATP2A3, CBX5, C16orf54, CAMK2D, AKR1C3, TSPYL5, PKD2, RPS4Y1, RNPEPL1, CHAC2, TIMP2, FOXN3, ORC6, RANBP1, PINK1, MIMS2, KAZN, ITGB8, DPYSL2, CTPS1, TLR1, NR1H2, LRPPRC, SLC27A1, DDIT4L, NHSL3, AKAP6, IGF2BP3, PTPN22, NDUFAF2, NENF, MCM3, KNTC1, KCNK5, TRIM47, KIAA1958, TAGLN2, ADAMTS15, GPR153, SENP2, ALDH3A2, TIPIN, CHMP1A, SAMD4A, RRAS2, QTRT2, CHCHD7, DNAJC9, CLIC2, BRMS1L, INTS1, FOSL2, PPM1L, CCDC149, MBP, SNED1, SNAPC2, NUCB1, ALDH1B1, POPDC1, ECD, FLVCR1, TRADD, POFUT3, NCBP1, IGF2BP1, ARG2, SOX13, BZW2, ARHGAP29, SLC6A6, FSAF1, SLA, DDO, IGSF8, FBXO32, PIK3IP1, RXYLT1, FAM20A, NEFH, ESR1, KDM5D, LRP10, TSR1, NMT2, RPL22L1, PDE6G, TMBIM1, AKAP5, PPAT, SLC8A1, ADPGK, CD1C, AKT1, BRIX1, SPATS2, EMP1, ATP6V0A1, AVPI1, PIP5K1A, AMFR, AGRN, PAICS, KIAA0040, ITGB1, PURA, NCF2, HOXB4, AGTRAP, SLC1A3, SLC35F6, SMIM13, ZNF385A, VSIG10L, SNCAIP, TRA2A, MCCC1, GDAP1, FAAH, HDAC2, ULK1, MAST4, OSBPL5, MXI1, SUSD6, NXT1, SARM1, PPIL1, MEGF6, SMARCA1, DDX50, ZNF827, PLEC, TEX10, THOC3, ZFYVE28, ITGAD, ABI3, ITPR2, ANO5, EIF1AY, DCXR, RPS6KL1, LHPP, DIP2C, BACE1, ECHDC2, HBG2, DNAJB11, EPAS1, TSPAN6, ZNF83, MRPS35, STK39, YBEY, MVP, HSD3B7, NR1D1, SASH1, PNRC2, EPHX1, CYP4X1, PLAG1, DZIP3, ADCY9, ADCY6, IRF2, KIF21A, CTDSP2, CYB5A, ALDH18A1, GNGT2, RHOBTB3, VTI1B, UTY, PRMT5, UBTD2, CADM1, L3MBTL4, DSC2, LIMA1, GOLM1, WWP2, DDX3Y, PFAS, NDUFV3, PRKAA1, CEP15, FASTKD1, SRPX2, PDGFRB, WFS1, USP9Y, LAMB1, CD37, RIOX2, MBNL3, MCM7, CTSK, PDE1B, RGS3, FARSB, LANCL3, PLD3, LITAF, CCNH, PPDPF, TCN2, MAD2L2, HVCN1, ZFY, CHSY3, TIPE1, PTGR1, PLXNB2, RUVBL1, THNSL2, PACSIN2, NFIX, TNFSF12
Column: MCO2-7-e70939-s001.xlsx-MOCK_AdPre-ENSEMBL; MCO2-7-e70939-s001.xlsx-MOCK_AdPre-SYMBOL

Genes (21): ALDH1B1, ATP6V0D2, ADCY6, ARPIN, HVCN1, TSHZ1, PPM1L, TCN2, RPL22L1, CTPS1, STS, ZFYVE28, LITAF, PAICS, ATP6V0A1, IGF2BP1, RXYLT1, CD37, ADCY9, SLC27A1, MSTO1
Column: MCO2-7-e70939-s001.xlsx-MOCK_PreTe-ENSEMBL; MCO2-7-e70939-s001.xlsx-MOCK_PreTe-SYMBOL

Genes (122): PATZ1, NOS3, VWCE, USP30, KCNIP1, SYS1, SIRPB1, ARHGAP25, GPR143, ITGAL, SASH3, GLIPR2, ZZZ3, TMEM221, SPRY1, VTN, HS2ST1, SLC26A6, ACTN1, PRKCE, TEAD2, INKA2, LTBP4, HS6ST1, PIGT, MINDY2, NBEAL2, RS1, CDC42EP3, GPX3, NUP210, DOK3, NOXA1, ZNF519, DIXDC1, NAGLU, ZC2HC1A, PHF7, FMO5, SLC17A5, SCN10A, SCARB1, ZBTB7C, SORT1, H6PD, APOBEC3G, PIK3R3, STK24, ACTA2, ANAPC7, GNS, STS, MPZL2, IPCEF1, SPTBN1, TMSB10, PRKCH, RAB6B, RPH3A, DENND5A, ELOB, RARRES1, VAV2, DUS2, FSTL4, CDK18, FDXR, OTOA, ATP13A2, P2RX1, PKD1L1, ASB7, ACTMAP, RIN3, IVD, MAP3K12, IGF1R, TGFBR2, MTMR4, ALDH5A1, PSD3, TECPR1, TEX14, NECTIN4, HDDC3, ANKRD20A1, PRSS21, PLA1A, PELI3, STX18, CXCR1, GINM1, ACCS, CTF1, TRIOBP, CILP2, GGTA1, EPHX3, CCDC78, GUCY2D, ZBED3, C19orf38, GPR150, ANGPT4, ALDH3A1, PDE2A, ARHGEF28, ZMAT3, NRP2, OSBPL1A, PRKAR1B, SLC25A45, SLC6A16, MAP4K4, DDB2, SIDT2, FECH, CRYZ, MELTF, TP53I11, ADGRE3, SEL1L3
Column: MCO2-7-e70939-s001.xlsx-Module_M14-SYMBOL

Paper: PMC13634178
